Source: Rummagene, which extracts columns of genes from supplementary tables. Genes are given as human symbols even where the study used another organism, and not in the table's order.

Genes (30): TFRC, REEP4, NFKB2, UPF1, SKP1, FIP1L1, COPS4, MTMR6, STAM, TRIP10, TYMS, SUPT5H, SAP30BP, SF3B1, GBF1, VAMP8, BLK, PTDSS1, ARFGAP1, ESPL1, CDK1, KPNA4, CLTA, CBL, EPS15L1, PYGB, YAP1, RRP8, DNMT1, COPS8
Column: biomolecules-11-00308.nxml--Gene_Symbol
Caption: the nodes corresponding to the SYK targets. We selected the most rewired SYK targets (**Table 3**)  The most rewired SYK targets between the breast cancer cell networks and the lymphoma cell networkARFGAP1BLKCBLCDK1CLTACOPS4COPS8DNMT1EPS15L1ESPL1FIP1L1GBF1KPNA4MTMR6NFKB2PTDSS1PYGBREEP4RRP8SAP30BPSF3B1SKP1STAMSUPT5HTFRCTRIP10TYMSUPF1VAMP8YAP1

Paper: PMC7923165
